Source: Rummagene, which extracts columns of genes from supplementary tables. Genes are given as human symbols even where the study used another organism, and not in the table's order.

Genes (7): AKT1 EGFR MET HGF ERBB2 KDR TP53
Column: WJGO-11-804.nxml--Molecular_target
Caption: is the primary curative treatment of early-stage GC with a 5-year survival of about 30%[**1**]  Clinical trials classified on molecular targetsHER2EGFRmTORPI3KCAAKTHGFMETVEGFR2TP53PARPPD-1

Paper: PMC6815928
